Gene lists read by software from the paper's tables and supplementary files (Rummagene). Names were converted to human gene symbols, whatever the organism studied; row order is not kept.

Genes (5): C3 C4A C5 C6 C7
Column: nihms-1720374.nxml--Neurologie_Level
Caption: TX. All participants gave written informed consent in accordance with the Declaration of Helsinki. **Table I**  SCI SUBJECT INFORMATIONC7C5C6C4C1C3

Paper: PMC8780215
